Paper: PMC12043082
Source: Rummagene, which extracts columns of genes from supplementary tables. Genes are given as human symbols even where the study used another organism, and not in the table's order.

Column: jci-135-179572-s072.pdf-2-Antigen_Reagent
Genes (10): FOXP3, ICOS, TIGIT, PTPRC, MAP1LC3B, CD8A, CD44, CTLA4, CD4, SELL
